Paper: PMC5931566
Gene lists read by software from the paper's tables and supplementary files (Rummagene). Names were converted to human gene symbols, whatever the organism studied; row order is not kept.

Column: 41598_2018_Article_24772.nxml--Name
Caption: The similarity between the chloroplast ribosome and the 70S bacterial ribosome6**4**  Experimental disordered proteins within the cytosolic ribosome in C. reinhardtii. P, D, I and F corresponds to PONDR, DisEMBL, IUPred and FoldIndex, respectively. Accession numbers were from Phytozome v12.1 and from UniProt. NF stands for accession number not foundL12L13L13aL14L18L19L21L22L24L26L28L31L35L36L36aL37L37aL38L39L40P2
Genes (10): RPS19 RPL24 RPS21 SLC10A7 RPS20 RPS16 RPS5 RPL18 RPL32 RPL34

Column: 41598_2018_Article_24772.nxml--Name_1
Genes (13): RPL28 RPL18 RPL38 RPL14 RPL22 UBA52 RPL39 RPL37 RPL26 RPL21 RPL24 RPL35 RPL36
